Paper: PMC7962487 (part 3 of 3)
Gene lists read by software from the paper's tables and supplementary files (Rummagene). Names were converted to human gene symbols, whatever the organism studied; row order is not kept.

Column: supp_078436.120_Supplemental_Table_S3.xlsx-Fig_S2E-Unnamed_5
Caption: Supplemental Material
Genes (520): KLF10 SPRY4 RAB11A SRPRB LRP6 PPIH PPM1B PGM3 EXTL3 NFE2L3 PDCD10 FAM169A TAOK1 CD47 NDEL1 UBE2Z MICB DVL1 PNRC1 RASAL2 E2F6 MED31 DNAJB4 GRHL1 CTAGE9 DUSP8 CCDC12 PANK3 MND1 CBFB FOXJ3 CEP135 RAPGEF5 TOB2 PARD6B TIPARP SACM1L SKIL PRR12 PTPRJ MKNK2 NDFIP1 UBTD2 MAP4K3 ERCC3 NCOA3 MAFG MINK1 ARF1 CHUK ANKRD52 TMEM128 CDH1 HHEX HIPK1 ARID2 LIMA1 TLK1 USP24 TAF13 PDE6D STK24 ATP11B ZHX1 RHPN2 FGFR3 SCYL2 KRAS PPP1R9B VCAN FBXO30 NPEPPS SNX4 NUP98 PPTC7 HSPE1 TYW3 SNX30 TXLNG USP53 UBA2 HYCC1 CCDC126 FGFR1OP2 BNIP2 ITCH ZRANB2 PRKD3 CMIP CHST11 UBR1 MED4 PEA15 NEDD4 CSNK1G3 EPB41L4B SNIP1 HMBOX1 VGF BAG4 ANLN HIPK2 MEGF9 RUMY2 NHLRC2 WNT7B SBNO2 LIN54 MTF2 DNAJC24 RHOT1 ANKRD50 UBE2G1 ITGA6 TSC22D2 KLF5 RNF216 PIAS1 MORC3 SEC24D PSD3 MOSPD1 ELK1 DKK1 SFSWAP F3 LIG4 ATRN FAM177A1 CNOT6L TBC1D12 PGM2L1 BMAL1 GPATCH1 MED28 SGTB CLN8 KIAA1217 AGPS ZNF503 MTM1 CAP1 TEX10 ARFGEF1 VPS37A OSBPL9 RIOK1 UTP20 PRKCD NCSTN RABGGTB RGS14 KLC2 DCK HK2 MED13 SLC37A3 INSIG2 PRRC1 CLCN2 MSX1 FNIP1 JAZF1 EEA1 ETFDH COQ10B IFNGR2 NDFIP2 RNF220 POLR2B SBF1 PTPRK GCLM MARK4 SECISBP2L PPP2R1B ARL6IP1 IFFO2 ABL2 FUBP3 AGPAT5 TTK DCUN1D4 EREG RBM24 SYNJ2 CDC42SE2 UBE2A LRP5 CC2D1B GTF2B HMGCS1 STRN3 ARFIP1 CYP4F11 LSM1 RMND5A GDPD1 DLAT APC TRAPPC4 GTPBP2 MAPKAP1 EIF3J PDGFB MEF2A ARL8B RAB5B ATP13A3 GNL3 TGFBR1 EAF1 CRIM1 RAP1B MAP2K3 BHLHE40 ITGA3 FKBP14 TDG HMGXB4 IREB2 MIER1 MYO1B SEC24A MED17 CNOT8 C18orf21 SACS BTBD1 GSK3A ALKBH8 NR4A1 MTMR12 DAAM1 TMTC3 EGR1 DUSP4 CDKN1A LMBRD1 GSK3B PIKFYVE SRSF6 FRMD6 C1orf52 NUDT4 CCDC82 UAP1 VCF1 RHOF RAD1 SPSB1 SLC7A11 GRB10 TJP1 VPS54 IGF2R CDK7 LIFR SASS6 EDEM3 EIF4A3 CLASP2 SETX PCGF2 NPC1 CREB3L2 SCML1 SBNO1 RNF38 FBXW11 MAP1LC3B SPC25 KIF21A LRCH1 RALGAPB SMAD7 ARL8A MSL1 OSBP BRD7 MAP3K7 RAB22A MCAM SPECC1 CYP24A1 VPS13A GPCPD1 SBF2 RCL1 FUBP1 RAB14 SLC7A6 BTG1 HMGN3 TPMT MEX3C OXR1 ERLEC1 NIPA1 NINL HES1 TAF1B EXOC8 SNX25 CCNG2 USP33 BCL10 MBIP FHIP2A LYN MLLT6 SEC24B IFRD1 TEP1 WDR26 CDC123 CD58 SYNRG SCYL1 CA13 SNX9 AMMECR1 ACAP2 ETV5 TRAPPC10 DAB2 ETS1 IMPA1 FAM8A1 WBP11 MARK2 NCKAP1 DUSP6 SP100 GARRE1 DIP2B SNX12 EIF4ENIF1 QKI TGFB1 PTPRA TMED7-TICAM2 EPHA1 BAZ1A GCLC GALNT2 TANC1 BAP1 MAPK6 PPP3R1 HMGCR ZNF697 CD2AP SIN3A ATP6V1B2 NOP16 PPP1R13L CDK8 ZFAND5 DOCK9 PPP2CB ISCA2 POLR2A FOXN2 USP32 CALM2 IPMK EPC2 KLF2 DENND1B RELB KPNA2 PAIP1 ITGA2 LMX1B SLC4A7 TM9SF2 PSMG2 PLOD2 NEDD4L ATP1B1 NCEH1 TMEM185B TPM4 SLC20A2 CKS2 SDCBP PPM1A PHACTR2 WAC EPB41L5 RAD21 TUBGCP3 VPS13D RPS6KA3 CLIC4 RBMS1 TACC1 GNPTAB RBM27 TBX18 FZD6 KLHL21 DEPDC1B ZBTB38 FUNDC1 RUMY1 SLC25A12 CTSC DCUN1D1 LDLR SLC30A7 MT1X MACF1 DNAJB9 PDLIM3 CDK1 RAB18 TRIO TAF4B IFNAR1 ANK2 ARHGEF7 MBD2 LEPROT EXOC6 SPIRE2 ARPP19 RASA2 STXBP5 CYTH1 TMEM41B ILKAP KPNA4 SEC23A KIF2A NUFIP2 NCOA6 TXNL1 NPTN ZC3H15 LAMC2 TSPAN14 VEZF1 UBL3 JMJD1C TOPBP1 FERMT2 SASH1 ISCU MAP3K2 SPAG9 TSNAX LBR MTMR6 LEMD3 ID2 ARID3A THBS1 ARHGAP12 PEX14 SLBP PLEKHA5 RABL3 UNC119 USP47 C6orf136 SLC2A1 FGD4 HERC4 CDK12 ATP13A2 FGFR2 TNKS2 BRD10 VTI1A KDM2A KDM6B RHEB ANKRD33B CEP43 PARP2 ASAP1 DLGAP4 MRPL22 CCNE2 KCNK1 WWC1 FAM107B YOD1 DENND3 TBC1D14 MED1 AP1AR NPAS2 CXADR CHCHD7 MKLN1 SPRY2 UNC50 EIF4E ARL5B ENTPD7 HSPA13 ZNF706 GNAI1 ACBD5 RRAS ARHGEF10L DUSP16 ZFYVE21 MYBL1 FMNL2 FEM1C PPP6R3 TAF4 SH3BP2 POLR2J CASKIN2 DNAJA2

Column: supp_078436.120_Supplemental_Table_S3.xlsx-Fig_S2E-Unnamed_6
Caption: Supplemental Material
Genes (335): RMND5A RABGGTB ITGA2 CCDC12 SLC2A1 PARD6B CNOT8 NDFIP1 MAP4K3 SACM1L PRR12 UBTD2 RHPN2 AGPS DCUN1D1 RUMY2 SPC25 SNX30 IREB2 WAC SPRY2 HIPK2 CSNK1G3 MED28 CD58 TXNL1 FRMD6 ARHGAP12 VCF1 BAG4 RASAL2 OSBPL9 MRPL22 SMAD7 NPEPPS EXOC8 ATP6V1B2 ERCC3 MTMR12 MED4 UBE2G1 MTMR6 ELK1 GRB10 COQ10B DCK TRAPPC10 PARP2 TMEM128 SACS RPS6KA3 PIAS1 PPM1B SNX12 KLF10 WBP11 MIER1 LEMD3 RHEB CLIC4 ZHX1 EIF4ENIF1 BRD10 FERMT2 POLR2J QKI APC STRN3 LIG4 GNPTAB RCL1 FGFR2 MAFG SLC37A3 KLF5 CD2AP ZBTB38 IPMK DUSP6 ARID2 ARL5B GSK3A PPTC7 INSIG2 PRRC1 NDEL1 FNIP1 WDR26 SBF2 TNKS2 TAF4 TAF1B CHUK RNF216 PANK3 MTM1 TRIO SBNO1 USP53 ARFIP1 PNRC1 GNAI1 SLC7A6 IFFO2 RAB11A SNX25 CCNE2 CYTH1 TANC1 HERC4 BRD7 ITGA6 CDC123 CCDC126 ATP11B IMPA1 TSNAX EDEM3 ABL2 ILKAP SEC24B GRHL1 E2F6 PSD3 HHEX NIPA1 MEGF9 TAF4B IFNGR2 LIN54 ZNF706 ZC3H15 PPP1R9B SETX DEPDC1B ARL8A RHOT1 ARFGEF1 MORC3 HSPA13 PDLIM3 CDK7 SLC7A11 SCML1 DLGAP4 ACBD5 UBL3 UBE2Z MBIP KPNA4 MAPKAP1 ATRN TUBGCP3 FZD6 CALM2 GTPBP2 TTK FOXN2 PTPRA PRKCD MTF2 UBA2 FUNDC1 SNX4 KIAA1217 CKS2 EIF4E ITCH MAPK6 CDC42SE2 SLC20A2 VCAN RBMS1 NHLRC2 CRIM1 NUDT4 SLBP PEA15 PPIH DAB2 TEP1 TBC1D14 PPP2R1B BAP1 SASS6 LBR TSC22D2 NCKAP1 TMTC3 CCDC82 FBXW11 ATP13A3 OXR1 TOPBP1 JAZF1 PPP3R1 CREB3L2 RAB14 LMX1B FBXO30 ISCU KIF21A CCNG2 MARK4 PTPRJ SPIRE2 PDCD10 SLC4A7 EPB41L4B PLEKHA5 AGPAT5 SEC24D MKNK2 LRP5 IFNAR1 USP33 DKK1 GCLC SLC25A12 LSM1 TLK1 NR4A1 KCNK1 NUFIP2 BTG1 MED13 UBE2A EXOC6 VPS54 MAP1LC3B F3 RAB22A SEC24A GSK3B POLR2B RBM27 TMEM185B C18orf21 NPC1 CEP135 CDKN1A RAD1 BNIP2 DNAJA2 HK2 BMAL1 FGFR1OP2 ZRANB2 C6orf136 ARF1 DCUN1D4 MND1 EIF3J TRAPPC4 LYN NCOA3 C1orf52 MSX1 PPM1A BCL10 STK24 MKLN1 EGR1 GTF2B CBFB FEM1C DNAJC24 SEC23A SNX9 ASAP1 RAB5B RAD21 ENTPD7 NCOA6 DLAT RAP1B DIP2B YOD1 DUSP16 HMGCR FAM107B PRKD3 ZNF503 HYCC1 EIF4A3 LMBRD1 TMEM41B ANK2 ANLN SASH1 PEX14 TBX18 ETFDH EEA1 TOB2 SLC30A7 ARHGEF7 RAB18 BTBD1 PSMG2 CXADR LIFR MED17 DUSP8 FAM177A1 JMJD1C NUP98 FGD4 ARL6IP1 KPNA2 WWC1 CD47 RABL3 SIN3A ARL8B ID2 RIOK1 CLASP2 IGF2R UNC50 TM9SF2 TBC1D12 ACAP2 RHOF DOCK9 CMIP PDE6D GCLM EPC2 IFRD1 PHACTR2 UNC119 ANKRD50 PAIP1 USP32

Column: supp_078436.120_Supplemental_Table_S3.xlsx-Fig_S2F-Figure_S2F
Caption: Supplemental Material
Genes (574): PTPA SNX22 GNPDA1 DSN1 DPYSL5 PARN UACA NUDCD2 CAV1 CREB3L4 UQCC2 ZNF76 WNT16 PRC1 NHP2 TIMELESS PIGF CENPM CBX7 TMEM129 CNPY2 SLC33A2 CDC23 MCM6 MRPS21 BMP4 IBTK HS6ST1 PRR7 TRIM47 CBLC GOLGA8A EME1 G6PC3 DDX19A PDXP PSMC3IP CFDP1 EIF3A ASMTL BEX2 SAPCD2 THOP1 EHMT2 SMAD6 VEGFB TRIAP1 KIFAP3 MLST8 MT2A CEP295 BBOF1 TBC1D22A GNAZ COX14 IMPDH2 PPP6R2 GOLGA8B PMS1 ASF1B SREK1 NTHL1 MAGI1 CDCA5 PDCD7 ACTMAP RASSF3 ATF5 MPND DHRS11 PPIP5K1 POMZP3 TIAM1 QTRT1 TRAPPC6A NRM TCF7L2 IGBP1 ENDOG SUMF2 PRPF31 DBP RNFT2 SLC2A4RG LIG1 KCNH3 MIMS2 ZNF629 UNC93B1 GAMT CNFN RUVBL1 CEP89 ANAPC4 FLOT1 DOHH SFXN2 SLC25A6 CPOX PAQR4 AHCY NEK9 NIPSNAP1 SLX4IP H2AX PGM1 PHLDB2 SYNE4 ZNF428 PSIP1 H2AJ ABCC3 SCLY DST DYNC2I2 UPF3B STK39 DHFR L3MBTL3 SPATS2 TYW1 RFLNB COMTD1 TCTA CHPT1 TENT4A PIGX NOA1 ARHGEF19 UBE3C TP53 F12 H6PD CES2 TMEM97 ANKRD26 LMNB2 ZNF397 BOD1 LARS1 RAB3A SMC5 RAD50 LTBP4 PRRT1 SPEN SPECC1L TNRC6B RDX TBCA TLCD1 TFAP4 NMRAL1 RBM15B MRPL1 DGLUCY LENG9 CHAF1B EDEM2 ATXN7L3B MIEN1 SAE1 VPS26A ENTR1 IFT122 HS3ST1 ABCA2 DHRS2 HSPBP1 HADH FADS2 RBBP8 CENPB APPBP2 CHID1 HINT2 ATP2B4 DHX32 SLC39A11 MEX3D CMTM4 ATP5MC2 TMEM203 IQCE ATP6V0E2 PES1 KICS2 NPDC1 GATD3 RNF7 MTUS1 CCDC85B LRRCC1 CCDC24 SUPT16H ZP3 ANKRD36C MPP7 RAB3GAP1 MCRIP2 PRPF6 HOXB9 MACROH2A2 CEP250 FTSJ3 EVA1C RPP25L METRN MCM2 MACROH2A1 NDUFA7 SLC9B2 ARL2 SRD5A3 INPP4B LMTK3 GINS2 PSMD1 OBSL1 ZDHHC12 STX2 MTHFD1 ARHGAP4 NFIC SLC37A4 NKTR RNF20 DNAJC21 TCEAL4 SLC25A1 REEP6 PNKD NT5C NEIL2 LHPP PTPN18 TMEM200B SUMF1 POLR2J3 TRIB1 NPTXR ZC3H13 YDJC MAGEF1 IFT27 JUND TRAIP RABL6 PYCR1 EIF4A2 PTP4A3 HELLS ZMYND11 BDNF KITLG NUP210 ALDH3B1 DENND6A RAP2B SPOP DCTPP1 IFT57 AGPAT1 FBXO9 CSDE1 CD44 PRKAG1 DCPS OGG1 SCNN1A PALM NOXO1 HIRA TSPAN1 SERPINB6 ACAD9 ANKRD13B MSH6 RAC3 GAA CLEC11A UNC45A NT5DC1 RGS2 TRIM7 PABIR2 PALM3 GFY FAM20C SURF6 PYCR3 KANSL3 CCDC25 MKX STK11 OGDHL CENPS-CORT STK16 IFT54 HS1BP3 CETN3 CCDC112 PCLO GMPR2 SEPHS2 ZDHHC4 MPI SMIM19 CALD1 BAZ1B ARF6 TMCO4 SLC25A11 D2HGDH CDPF1 CIRBP ING5 BIRC5 SAC3D1 DNAJC4 FBXO2 APEX1 H2AC20 RILPL1 TRIM65 ITGB3BP LRRC20 LOXL1 MCM7 AGBL5 TEF DNAL4 MCM5 RPA3 SOX4 ST13 TRIM66 DPM3 GPR161 GATD1 SKA1 EEF2 SMYD3 ST3GAL4 DEAF1 MED29 FTO ATRAID SUSD2 GNPAT LIAS NUDT3 GTF2H3 AIF1L IMPA2 HTR7 FAM216A COQ4 KIF15 MMP24OS NPM1 FBL OXNAD1 MCRIP1 PABPC1 CCDC18 CEP152 PPCDC NEBL ABCB9 VIM MAL2 HJURP NUCKS1 H1-10 HNRNPUL2 MRPL48 HIRIP3 CUTA ENOSF1 TPM3 ZC3H6 PIP4K2B SPC24 MBNL2 THOC7 SHMT1 CEP63 BDH1 RNF166 PAQR6 PKIG CIT MKI67 NDUFS2 SUCLG2 PAFAH1B3 CRLF3 GSTZ1 HMMR HIGD2A TMEM132A PRMT2 DDB2 CCDC57 ANKRD36 NSD2 RAD54L EML2 PLLP H1-2 TMEM238 MTIF2 PGLS TADA2A DFFA ERP29 BRD3 TMEM209 PAICS RFC2 ARL4A C19orf81 TMEM187 GARIN5A CWC27 LYRM1 METTL23 CBY1 PMM1 NDRG4 ERI3 GTSE1 MACROD1 NTSR1 CERK TERT SIVA1 NRARP GPAT2 MARVELD1 CDCA7L AMZ2 ARID5B XRCC1 ATF6B SH3GLB2 NRTN NHERF2 RPL34 ZNF182 HOXB7 HOXA10 GSS NR1D2 CTXN1 MANBAL SLC22A31 CCDC34 USP48 CHD6 SULT1A1 ETV1 APOBEC3C SLC27A1 NES METTL27 EIF2D NXPH4 ISYNA1 DHRS4L2 AARSD1 VSIG10 JMY AARS1 NAP1L1 FEN1 KIF5C TSEN34 UQCR10 HEXD NUDT2 SOX12 XPA VPS39 ASIC1 HCFC1R1 PPP3CA ELAVL1 MED11 BTBD2 BEX3 TMED8 ABHD14B KNOP1 RBM34 RBBP4 DIAPH3 PARD6A FBXO24 EXOSC6 ZNF627 ETFB FSAF1 C17orf58 PYGL APEH S100A4 HAGHL TRIM69 PSME3IP1 GNB1L ABCC2 KRT19 SERTAD2 PEBP1 TMOD2 TCERG1 LAGE3 CIBAR1 RNASEH2A FAM234A VARS2 VPS52 PIERCE1 CEP290 NT5DC2 TTC3 COQ5 PEX11G KAT6B COASY C2CD2 LSM4 PDE4B CPNE7 OTUD5 UPF2 DNPH1 TAF15 BRK1 SSU72 AKR7A2 RRM1 HMGB1 SLC27A5 FAM89B NR2F1 ARHGAP18 THYN1 SH3RF1 CNNM3 METAP2 KAZALD1 NCOR2 STYXL1 CDH24 PRKDC WDR54 DDX46 FAM149B1 CREBL2 OR51I1 P4HTM TSTD1 MYH14 CFAP97 IAH1 ATRIP UQCC3 THEM6 ING4 BOP1 FBXO44

Column: supp_078436.120_Supplemental_Table_S3.xlsx-Fig_S2F-Unnamed_4
Caption: Supplemental Material
Genes (95): CEP290 BTBD2 ARID5B HNRNPUL2 DHX32 EML2 GTSE1 PKIG SURF6 NUDT3 PYGL HMGB1 RBM15B KITLG CALD1 CCDC57 CERK ARHGEF19 NUDCD2 UPF2 CCDC25 SSU72 DIAPH3 ITGB3BP FSAF1 C17orf58 KICS2 CAV1 IQCE STX2 BRD3 PAICS MAGEF1 PRMT2 CMTM4 NUCKS1 CFDP1 MAL2 IGBP1 APEX1 VPS26A HOXA10 PDCD7 SPECC1L CCDC112 MKI67 EEF2 CREBL2 TRIAP1 TRIB1 CPOX PIP4K2B CDC23 CETN3 NKTR MBNL2 CSDE1 DEAF1 THYN1 MPP7 NAP1L1 ING5 UBE3C ELAVL1 ZC3H13 TIAM1 ARF6 PPP3CA TMEM209 SERTAD2 TNRC6B DST XRCC1 TMED8 ZC3H6 PRKDC NT5DC1 KIF5C LMNB2 MACROH2A2 TCF7L2 GPR161 PYCR1 RBBP8 NR2F1 HMMR PRC1 ZNF397 SMYD3 ZMYND11 L3MBTL3 STK39 RAD50 INPP4B MTUS1

Column: supp_078436.120_Supplemental_Table_S3.xlsx-Fig_S2F-Unnamed_5
Caption: Supplemental Material
Genes (171): PDE4B AMZ2 VPS26A ST13 SAE1 ZNF627 SOX4 SRD5A3 SHMT1 IFT54 EIF4A2 MYH14 PSIP1 TYW1 ANAPC4 MCM7 MTUS1 TRIM69 GINS2 SH3RF1 NEK9 DFFA CIT GNPDA1 WNT16 RBBP8 CALD1 SERTAD2 FBXO9 CERK PSMD1 CAV1 KIF15 GTSE1 SPATS2 TADA2A HOXA10 OGDHL ARHGAP18 HNRNPUL2 ELAVL1 DNAJC21 NEBL NUCKS1 UPF3B TMOD2 H2AJ FAM149B1 PIGX EEF2 RAD50 SPECC1L SLC25A11 TMEM209 PDCD7 MAGI1 DIAPH3 MBNL2 SKA1 CWC27 ARHGEF19 IFT122 LARS1 BDNF GNAZ GNPAT RDX DHRS4L2 GPR161 DST APPBP2 TCF7L2 ANKRD36 DHX32 USP48 PMS1 ZC3H13 ANKRD26 NRARP NAP1L1 H6PD NKTR ITGB3BP ETV1 C17orf58 PYGL PIP4K2B PHLDB2 NUDT3 CEP290 IBTK NPM1 ZMYND11 TTC3 MTIF2 HMGB1 LIAS ABCA2 DEAF1 CCDC25 KICS2 CREBL2 PRKDC MSH6 CMTM4 ATXN7L3B NR1D2 ARF6 ARL4A DHFR HIRA NFIC RBBP4 LMNB2 SPEN CHPT1 NUP210 ZC3H6 ZNF76 JMY TRIB1 DDX46 CEP63 ASF1B ABCC3 ZNF182 NPTXR UPF2 CDCA5 ATP2B4 BRD3 NDRG4 MAL2 RASSF3 UBE3C PABIR2 BTBD2 MKI67 MPP7 TMCO4 CD44 VPS39 ARID5B L3MBTL3 TNRC6B MKX SUPT16H CRLF3 ZNF397 PRMT2 SMC5 PRPF31 CHD6 DHRS2 INPP4B SCNN1A TSEN34 TIAM1 KITLG SURF6 HS1BP3 ETFB HS6ST1 GMPR2 SREK1 ABCC2 RAP2B STK39 PTPN18 PCLO RAB3A

Column: supp_078436.120_Supplemental_Table_S3.xlsx-Fig_S2F-Unnamed_6
Caption: Supplemental Material
Genes (62): KITLG DHX32 ARHGEF19 PYGL PRMT2 HOXA10 TCF7L2 ELAVL1 ZNF397 HNRNPUL2 PIP4K2B LMNB2 CMTM4 CCDC25 STK39 MAL2 MTUS1 ZMYND11 UPF2 ITGB3BP CALD1 ARF6 KICS2 GPR161 TMEM209 DEAF1 TNRC6B RAD50 TIAM1 RBBP8 L3MBTL3 CERK INPP4B BTBD2 CREBL2 EEF2 DIAPH3 ZC3H13 CEP290 ZC3H6 NKTR DST HMGB1 PRKDC PDCD7 SURF6 BRD3 C17orf58 SERTAD2 UBE3C VPS26A MPP7 CAV1 SPECC1L TRIB1 NUDT3 NAP1L1 MBNL2 MKI67 GTSE1 ARID5B NUCKS1

Column: supp_078436.120_Supplemental_Table_S3.xlsx-Fig_S2G-Unnamed_4
Caption: Supplemental Material
Genes (161): BTG1 SNX9 PDCD10 LRCH3 GCLM PIAS1 ARL5B PEX14 ITGA2 DUSP16 B3GNT2 FEM1C CCNE2 NUDT4 KPNA2 PRKCD TAF4 H3-3B UBTD2 ABL2 DNAJC24 CYTH1 CCDC12 LMX1B SLC37A3 HK2 TNFRSF10B ARL8A PSMG2 RHEB HSPA13 IREB2 KLF5 TXNL1 PNRC1 NR4A1 NUP98 TAF4B ZNF706 PPTC7 JMJD1C VCL PPP2R1B ANKRD50 TRIO TBC1D12 DUSP8 CD58 EXOC8 MED17 USP53 HMGCR CD2AP ATP6V1B2 HERC4 DLGAP4 INSIG2 HYCC1 FGD4 SBDS GTF2B GNAI1 TTK RBM27 CDKN1A GRB10 SEC24D RCL1 EPC2 DIP2B ENTPD7 SLC30A7 CMIP KCNK1 RHOF MAP2K1 PPP4R2 UBASH3B MYADM HMOX1 PSD3 MED13 IFRD1 SEC24B FXR2 KIAA1217 NPC1 F3 PPM1B C18orf21 EIF4ENIF1 MRPL39 NCOA6 ITCH CCNG2 RNF216 POLR2B FERMT2 SACM1L IFFO2 GSK3B NDEL1 ATP6V1H C1orf52 VCF1 CRIM1 WAC GTF3C4 UNC50 ZFAND3 LIN54 TSC22D2 ARHGAP12 KPNA4 RIOK1 CKS2 TBX18 MIER1 MORC3 RHPN2 OSBPL9 AFF4 MBIP FBXO30 SASH1 SIN3A TOB2 ELK1 RAP1B RAB22A MTF2 WDR26 ARHGEF7 C6orf136 WDR20 RASAL2 SCAMP2 EIF4A3 CDC123 DKK1 FNIP1 UBE2B LIG4 SMAD7 MKNK2 FOXN2 SNX4 TANC1 TBPL1 SLC2A1 BCL10 ZC3H15 CDK7 COQ10B UBE2A ASAP1 HBEGF CD55 DNAJA2 SPRY2 CSNK1G3

Column: supp_078436.120_Supplemental_Table_S3.xlsx-Fig_S2G-Unnamed_5
Caption: Supplemental Material
Genes (215): HMGCR MIER1 PNRC1 DNAJC24 NOP16 STXBP5 DNAJA2 CDKN1A GCLM MARK2 SNX4 GSK3B USP53 BCL10 TAF13 PGM2L1 PRKCD KLF5 CYTH1 LIG4 TJP1 TBC1D12 GRB10 SIN3A EXOC8 CD2AP PEX14 SECISBP2L PPP2CB CDC123 TANC1 PPM1B KDM6B CCNE2 CTSC KCNK1 RGS14 SH3BP2 ITCH FBXO30 ARID3A ITGA2 PDGFB ZC3H15 NR4A1 SKIL TEX10 F3 SPRY2 ENTPD7 HSPA13 ARHGAP12 SCYL1 DUSP8 UAP1 NFE2L3 CASKIN2 SMAD7 TACC1 BTG1 CDK12 JMJD1C NDEL1 RHOF SP100 POLR2B KIAA1217 FERMT2 RASAL2 GNAI1 TAF4 UNC50 RHPN2 MKNK2 ETV5 C6orf136 CMIP NCOA6 KPNA4 IFFO2 LMX1B TXNL1 VCF1 C1orf52 ARHGEF10L RAB22A PIAS1 ARL5B CRIM1 SGTB LIMA1 VTI1A FHIP2A GDPD1 WAC FAM169A ZFAND5 ZNF706 RBM27 DNAJB9 GTF2B CCDC12 FNIP1 MBIP RALGAPB SASH1 DENND3 MAP3K2 RELB VPS37A RAP1B ANKRD50 CSNK1G3 TMED7-TICAM2 ETS1 USP47 TYW3 RHEB IFRD1 RCL1 NEDD4L SACM1L CEP43 CDK7 OSBP TIPARP MAP3K7 LRCH1 EPC2 LRP6 NUDT4 NUP98 EPB41L5 MICB SNX9 CLN8 BAZ1A TTK ELK1 PCGF2 HERC4 KLF2 SLC30A7 TRIO SYNJ2 TAF4B UBTD2 KRAS MED13 MAP2K3 WNT7B HMGCS1 LIN54 MORC3 PPP2R1B SNIP1 PSMG2 HYCC1 SLC2A1 PDCD10 TOB2 HK2 SLC37A3 ARHGEF7 LDLR CKS2 SEC24B POLR2A INSIG2 OSBPL9 DUSP4 C18orf21 EIF4ENIF1 MTF2 TBX18 KDM2A RNF38 EIF4A3 NPC1 CD58 COQ10B ARL8A DIP2B KPNA2 SPSB1 CCNG2 UBE2A FOXN2 ASAP1 SBNO2 ANKRD33B SEC24D FGD4 PPTC7 CDK8 WDR26 PSD3 CHST11 ATP6V1B2 DUSP16 TSPAN14 MED17 TSC22D2 RNF216 FEM1C RIOK1 BHLHE40 DNAJB4 IREB2 ABL2 ISCA2 DLGAP4 TAOK1 DKK1 UBR1

Column: supp_078436.120_Supplemental_Table_S3.xlsx-Fig_S2G-Unnamed_6
Caption: Supplemental Material
Genes (138): BTG1 MORC3 DLGAP4 RCL1 UBE2A PSD3 RASAL2 OSBPL9 CYTH1 TXNL1 KIAA1217 CKS2 WAC CDKN1A ZNF706 TAF4B DKK1 HERC4 SLC30A7 PDCD10 DUSP8 MED13 PRKCD C6orf136 ARHGEF7 IFRD1 RHEB GCLM EIF4ENIF1 ZC3H15 SIN3A EPC2 IFFO2 PNRC1 COQ10B TSC22D2 PPP2R1B PIAS1 PPTC7 INSIG2 KPNA2 ENTPD7 GNAI1 SNX9 SLC37A3 ITGA2 CDK7 ARL5B FBXO30 TBX18 NUDT4 MKNK2 GRB10 IREB2 TOB2 HMGCR DNAJA2 SLC2A1 C18orf21 FNIP1 FGD4 ASAP1 HYCC1 POLR2B LIN54 SMAD7 SEC24B CMIP GTF2B TBC1D12 RBM27 UBTD2 TAF4 MTF2 CCNE2 CCNG2 CCDC12 SNX4 TTK RAB22A KPNA4 TANC1 KCNK1 PPM1B MBIP ABL2 C1orf52 WDR26 ANKRD50 KLF5 FERMT2 NDEL1 HSPA13 PEX14 EIF4A3 DNAJC24 MIER1 F3 MED17 CD2AP RIOK1 CSNK1G3 VCF1 ARHGAP12 RAP1B BCL10 UNC50 JMJD1C ITCH NPC1 SACM1L HK2 PSMG2 RHOF LIG4 DIP2B RHPN2 CD58 TRIO LMX1B CRIM1 ELK1 NUP98 CDC123 SASH1 RNF216 NCOA6 SEC24D SPRY2 GSK3B USP53 ATP6V1B2 FOXN2 EXOC8 NR4A1 DUSP16 ARL8A FEM1C

Column: supp_078436.120_Supplemental_Table_S4.xlsx-SiRNA-SiRNAs
Caption: Supplemental Material
Genes (14): EDC4 PUM2 CNOT1 CNOT3 CNOT11 CNOT2 CNOT10 CNOT7 PUM1 CNOT9 DDX6 CNOT6L CNOT8 CNOT6
